Paper: PMC3540863 (part 2 of 3)
Gene lists read by software from the paper's tables and supplementary files (Rummagene). Names were converted to human gene symbols, whatever the organism studied; row order is not kept.

Column: supp_M020941_jlr.M020941-3.xlsx-1_5-FOLD_Annotation-Unnamed_5
Caption: Supplemental Data
Genes (1986): A1CF AASS ABAT ABCA5 ABCB10 ABCB7 ABCC5 ABCD3 ABCE1 ABCF2 ABCG2 ABHD10 ABHD14B ABHD2 ABHD4 ABI2 ABL1 ABLIM3 ABRACL ACADSB ACAP2 ACE2 ACMSD ACOX1 ACOX2 ACSL5 ACSM2B ACSM3 ACSS2 ACTR10 ACVR1C ACYP2 ADAM23 ADAMTS9 ADCK2 ADGRA3 ADGRE5 ADGRG6 ADGRL1 ADGRL2 ADK ADM ADNP2 AGA AGBL5 AGFG1 AGFG2 AGPAT3 AGPAT5 AGR2 AGT AGXT2 AHNAK AHR AHRR AHSG AIFM2 AIMP1 AK2 AK3 AKR1B10 AKR1D1 AKT1 ALB ALDH6A1 ALDH7A1 ALG9 ALKBH7 AMDHD1 AMIGO2 AMMECR1 AMMECR1L ANAPC16 ANG ANGPTL3 ANK3 ANKEF1 ANKLE2 ANKRD46 ANKRD6 ANO5 ANPEP ANXA1 ANXA3 ANXA6 ANXA9 AP1S2 AP4S1 APBA2 APH1B APOH APOO APPBP2 ARCN1 ARF4 ARF5 ARFGEF1 ARG1 ARGLU1 ARHGAP12 ARHGAP19 ARHGAP32 ARHGAP45 ARHGEF40 ARID1A ARID1B ARL1 ARL3 ARL4D ARL5A ARL6IP5 ARL6IP6 ARL8A ARL8B ARLN ARMC8 ARMCX5 ARPC5L ARPP19 ARRDC3 ARSD ARSL ASAH2B ASAP2 ASB13 ASB9 ASF1A ASGR1 ASH2L ASMTL ASNS ASXL1 ASXL2 ATAD2 ATF1 ATF3 ATF5 ATF7IP ATG2B ATL2 ATMIN ATP10D ATP11A ATP11B ATP2B2 ATP2B4 ATP5MG ATP6AP2 ATP6V1A ATP6V1B2 ATP6V1C1 ATP8B1 ATP9A ATP9B ATXN1 ATXN7 AVL9 AZI2 AZIN1 B3GALNT1 B3GALT6 B3GNT5 B4GALT5 B9D1 BAG5 BANF1 BAZ1A BBX BCAT1 BCCIP BCDIN3D BCL2L13 BCL3 BCL9 BCL9L BCR BEND7 BEX1 BEX2 BEX3 BHLHE40 BID BIN1 BIRC2 BIRC5 BLMH BLTP3B BMAL2 BMPR2 BNIP1 BNIP2 BNIP3L BOD1 BPNT2 BPTF BRWD1 BTG2 BZW2 C12orf56 C12orf60 C18orf54 C19orf33 C1D C1orf115 C1orf21 C2CD2 C3orf38 C3orf52 C3orf70 C3orf80 C4BPA C4BPB C4orf46 C8B C8orf76 CA12 CA5A CAAP1 CABLES2 CACUL1 CADM1 CALCOCO2 CALU CAMK2G CAMSAP1 CAMSAP3 CAMTA1 CAND1 CAPN15 CAPN2 CAPRIN2 CARS1 CASK CAV2 CAVIN1 CBLB CBR4 CBX2 CBX5 CC2D2A CCDC14 CCDC28A CCDC50 CCDC59 CCDC68 CCDC69 CCDC80 CCDC88C CCDC93 CCL20 CCN1 CCN2 CCNC CCNE1 CCNE2 CCNH CCNYL1 CCR6 CCSAP CCT5 CCT6A CD276 CD47 CD55 CD58 CD9 CDADC1 CDC123 CDC37L1 CDC42SE2 CDC50A CDH1 CDIN1 CDK13 CDK19 CDK2 CDK2AP1 CDK5R1 CDK6 CDK8 CDKN2C CDKN3 CDO1 CDS1 CDX2 CENPQ CEP170 CEP20 CEP85 CERS2 CERS6 CERT1 CFH CGN CHAC1 CHD2 CHD4 CHD8 CHEK1 CHEK2 CHERP CHFR CHML CHMP3 CHST12 CHST3 CIAO1 CIDEB CIRBP CIT CITED2 CIZ1 CKS1B CLCN4 CLDN4 CLIC2 CLIP2 CLN5 CLRN3 CLU CLYBL CMAS CMBL CMSS1 CMTM3 CMTM4 CMTR2 CNDP2 CNN3 CNOT6L CNOT8 COG5 COG6 COL12A1 COL27A1 COL4A5 COLGALT2 COMMD10 COMMD2 COMMD8 COPS4 COPS6 COQ2 CORO1A CORO1B COX11 CP CPA6 CPD CPEB2 CPEB4 CPLX1 CPM CPNE2 CPOX CPPED1 CREG1 CREM CRIM1 CRK CRLS1 CRNKL1 CROT CRTAP CRTC3 CRYBG1 CSF3R CSGALNACT1 CSNK1A1 CSNK1E CSTA CT83 CTBP1 CTBP2 CTDSP2 CTDSPL CTH CTNND1 CTNS CTSE CTTN CUEDC1 CUL5 CWC15 CXCL16 CXCL3 CYB561A3 CYB5A CYB5B CYC1 DAAM1 DAB2 DACT2 DAD1 DAPK1 DBN1 DBR1 DBT DCP2 DCTN4 DCUN1D4 DCUN1D5 DDAH1 DDIAS DDIT3 DDX10 DDX18 DEFB1 DEGS1 DEK DENND10 DENND1B DENND4A DENND4C DENND6A DEPDC1 DESI1 DESI2 DGAT2 DGKZ DHRS1 DHX40 DIDO1 DIMT1 DIPK1B DISP2 DIXDC1 DKK1 DKK3 DLAT DLC1 DMAC1 DMD DNAJA2 DNAJB4 DNAJB9 DNAJC10 DNAJC16 DNAJC19 DNAJC21 DNAJC6 DNMT3A DNMT3B DOCK9 DOK6 DONSON DPCD DPH6 DPM3 DPY19L1 DPYD DPYSL3 DPYSL4 DR1 DRAM2 DRC8 DTNA DTWD1 DUSP4 DUSP8 E2F1 E2F2 E2F3 E2F7 EBAG9 ECHDC1 ECM2 ECPAS EDEM1 EDNRB EEA1 EEF1A1 EFEMP1 EFHC1 EFNA1 EGFR EHMT1 EID2 EIF2AK3 EIF2S2 EIF2S3 EIF3B EIF3F EIF3J EIF4E EIF4EBP1 EIF4EBP2 EIF4G3 EIF5A2 EIF5B ELAVL1 ELF1 ELL2 ELP4 EMC2 EMC7 EML1 ENAH ENC1 ENPP1 ENTPD7 EPAS1 EPB41L4B EPG5 EPHA5 EPRS1 EPS8L3 ERBB3 ERCC5 ERG28 ERLEC1 ERLIN1 ERMP1 ERO1A ERP27 ERP44 ESRP2 ESS2 ESYT2 ETF1 ETS2 ETV1 EVA1A EVI5 EVL EXT1 EYA3 F12 F2RL1 F5 FAABTP FAM111A FAM114A2 FAM135A FAM168A FAM168B FAM171A1 FAM174A FAM193B FAM229B FAM241B FAM32A FAM3C FAM53A FAM53B FAM8A1 FAN1 FASTKD2 FAT1 FAXDC2 FBLIM1 FBLN5 FBXL12 FBXL20 FBXO22 FBXO33 FBXO4 FBXO45 FBXO8 FBXO9 FBXW2 FBXW7 FCGRT FCHSD2 FECH FEM1B FGD3 FGD6 FGFR1 FGFR1OP2 FGFRL1 FGG FGL1 FIGN FILIP1L FKBP14 FKBP4 FLRT2 FMO1 FMO5 FMR1 FOS FOSL2 FOXJ3 FOXK1 FOXK2 FOXP1 FOXP4 FOXQ1 FRS2 FUNDC2 FUS FUT4 FUT8 FXR2 FZD5 G3BP2 GABARAPL2 GABPA GABPB1 GABRA2 GABRB1 GADD45B GALC GALNT1 GALNT11 GALNT16 GALNT2 GAREM1 GART GAS2 GAS2L1 GASK1B GATA6 GATAD2A GC GCAT GCHFR GCLC GCLM GCNT1 GCNT2 GCNT3 GCOM1 GDA GDAP1 GDE1 GDPD5 GEMIN2 GFPT1 GGCX GGT7 GIN1 GINM1 GINS1 GIPC2 GIT2 GJA1 GJB1 GKAP1 GLRX GLT1D1 GLTP GLUD1 GLYATL1 GMCL1 GMDS GMFB GNG11 GNPDA2 GNPNAT1 GNPTAB GOLGA1 GOLT1B GOPC GOSR2 GOT1 GPAM GPCPD1 GPN3 GPNMB GPR158 GPR160 GPR161 GPR180 GPRASP2 GPRC5B GPRIN1 GPT2 GPX8 GRAMD2B GRB10 GRK3 GRK5 GRPEL2 GRTP1 GRWD1 GSE1 GSN GSPT1 GSR GSTO2 GTF2H2 GTPBP2 GTSE1 GUCY2C GUF1 GULP1 H1-0 H1-2 H2AC6 H2BC12 HABP2 HACD1 HAL HAUS4 HAUS6 HAX1 HBS1L HCN3 HDAC9 HDDC3 HDGFL2 HDIP1 HECA HECTD3 HEG1 HELLS HELQ HELZ HEPACAM2 HERPUD1 HES1 HES6 HEY1 HHEX HIC2 HILPDA HINT3 HIPK2 HIVEP2 HLF HLTF HMBOX1 HMGCR HMMR HNMT HNRNPDL HNRNPF HNRNPU HOXA3 HOXA7 HOXA9 HOXC10 HOXC6 HOXC9 HOXD1 HP1BP3 HPX HSD17B14 HSD17B2 HSD3B7 HSP90B1 HSPA13 HSPB1 HSPBAP1 HSPG2 HSPH1 HTT HYAL2 HYKK IAH1 ID1 ID2 IFIT1 IFIT5 IFNAR2 IFNGR1 IFRD1 IFRD2 IFT20 IFT43 IFT54 IFT56 IFT80 IGFBP3 IGFLR1 IGSF1 IGSF3 IGSF9 IHH IKZF5 IL18 IL1R1 IL1R2 IL1RAP IL6ST ILRUN IMMP1L IMPA1 INO80C INPP5B INPP5E INPP5F INTS9 IP6K2 IPO11 IPO4 IPO5 IQCE IQCK IQGAP3 IRAG2 IRAK2 IRS2 IRX3 ISCA1 ISG20 ISL2 ISOC1 ISX ITGA2 ITGB1 ITGB3BP ITGB8 ITM2B ITPR1 ITPRID2 ITPRIPL2 ITSN1 IVNS1ABP JAG1 JDP2 JOSD1 JPT1 JUNB KALRN KANK2 KAT2B KATNAL1 KBTBD2 KCMF1 KCNE3 KCNMB3 KCNT2 KCTD18 KCTD5 KCTD6 KDELR3 KDM4B KDM6B KIAA0232 KIAA1549 KICS2 KIF11 KIF16B KIF5C KIFAP3 KIFBP KIFC2 KISS1R KLC1 KLF10 KLF11 KLF12 KLF2 KLF5 KLHL13 KLHL20 KLHL27 KLHL28 KLHL42 KMT2E KMT5A KNG1 KPNA3 KPNA5 KRAS KRCC1 KRT19 KRT23 KXD1 L1CAM L3HYPDH LACTB2 LAGE3 LAMB1 LAMB2 LAMP1 LAMP2 LAMTOR5 LANCL1 LANCL2 LAPTM4B LARP4 LARP6 LASP1 LCLAT1 LCT LDLRAP1 LEAP2 LEO1 LEPR LEPROTL1 LGALS2 LGALS8 LGMN LIFR LIG4 LIMK1 LIN52 LIN7A LINS1 LIPC LIPT1 LMBRD1 LMF1 LMNB2 LMO4 LMO7 LNPK LOX LPAR3 LPIN1 LPP LRFN5 LRP10 LRP8 LRRC37A3 LRRC57 LRRC58 LRRC8A LRRC8B LSM1 LSM12 LSM4 LSR LSS LTAP1 LURAP1L LVRN LYPD6 LYPD6B LYPLA1 LYSMD2 LZIC LZTFL1 LZTS3 MAD2L2 MAF MAFB MAGI2 MAIP1 MALT1 MAN1C1 MAN2A2 MANEAL MAOA MAOB MAP2K4 MAP2K6 MAP3K20 MAP3K21 MAP3K8 MAP4K4 MAPK1IP1L MAPK8 MAPKAP1 MAPKAPK2 MARCHF6 MARCHF9 MARVELD2 MASP1 MAST4 MATCAP2 MBD3 MBD4 MBD6 MBNL1 MBNL2 MBNL3 MBTPS1 MCC MCEE MCFD2 MCL1 MCTS2 MDH1 MDP1 ME1 MECOM MED17 MED21 MED6 MEGF9 MELTF MET METAP2 MEX3B MEX3D MFSD6 MGAT2 MGAT4A MGLL MGMT MGST1 MGST2 MIA3 MIB1 MICAL2 MID1 MIEF1 MIER1 MIF4GD MIMS1 MKI67 MKNK2 MMAA MMADHC MMGT1 MNT MOAP1 MOB1B MOB4 MORN4 MPC2 MPDZ MPHOSPH9 MPI MPV17 MRPL15 MRPL35 MRPL47 MRPL57 MRPS10 MRPS14 MRPS25 MRPS30 MSANTD3 MSI2 MSL3 MSRB3 MT1M MTAP MTARC2 MTCH1 MTCH2 MTCL1 MTCL2 MTF1 MTF2 MTFR1 MTFR1L MTHFD1L MTHFD2 MTM1 MTMR12 MTRF1L MUC13 MVB12B MVP MYCN MYDGF MYO18A MYO5A MYO5B MYO6 MYOF MZF1 NAA16 NAA50 NAAA NANOS1 NAP1L1 NAPG NASP NAT1 NAV2 NBN NCALD NCAPD2 NCEH1 NCK1 NCK2 NCOA3 NCOA7 NCOR2 NCS1 NDE1 NDUFAF1 NDUFAF4 NDUFB11 NECAP1 NECAP2 NEDD1 NEDD9 NEK2 NEK3 NELL2 NETO2 NFATC2IP NFE2L3 NFIA NFKBIA NFKBIZ NGLY1 NGRN NHLRC3 NHSL3 NIN NIPAL3 NIPBL NIPSNAP2 NIPSNAP3A NKAP NKIRAS1 NME7 NMI NMT1 NMT2 NNMT NOL3 NOSTRIN NOTCH1 NPHP3 NPNT NQO1 NR1H3 NR1H4 NR2F2 NR3C1 NRBF2 NRCAM NREP NRTN NRXN3 NSD2 NSL1 NSMF NT5DC1 NT5E NTAN1 NTAQ1 NTN4 NUBP1 NUDCD2 NUDT16L1 NUDT21 NUDT6 NUDT9 NUP155 NUP58 NUP62CL NXN NXPE3 OAT OCEL1 ODAM ODC1 OGA OGG1 OGT OLA1 ONECUT2 OPN3 ORMDL1 OSBPL1A OSBPL2 OSBPL3 OSR1 OSTC OSTF1 OSTM1 OTUD5 OTUD6B OVGP1 OXNAD1 OXSM P3H2 P4HA1 PACRGL PACS2 PAH PAK1IP1 PAK5 PALM2AKAP2 PANK3 PAPOLA PAPSS2 PARD3 PARP12 PARP6 PARP8 PARVA PAWR PBX3 PCDH7 PCDH9 PCK1 PCMTD2 PCNX1 PCSK5 PCSK9 PCTP PCYT1A PDCD10 PDCD4 PDGFA PDGFRL PDHX PDIA4 PDK1 PDK3 PDLIM2 PDP1 PDPK1 PDSS1 PDXK PDZD8 PDZK1 PECR PELI1 PELI3 PEPD PERP PEX11A PEX11B PEX12 PEX13 PEX19 PEX2 PEX3 PFDN4 PFKM PFN2 PGAP4 PGGT1B PGK1 PGM2 PGM2L1 PGM3 PGPEP1 PGRMC2 PHF10 PHF20L1 PHGDH PHLDA1 PHLDA2 PHLDB3 PI4K2A PIAS2 PIAS4 PIGH PIGK PIGN PIGX PIK3AP1 PIK3R3 PIP4K2A PIP4K2C PIPOX PITX2 PKD2 PKDCC PKIA PKN1 PKP4 PLA2G12A PLA2G4A PLAAT3 PLAC1 PLAC8 PLAGL2 PLBD1 PLCE1 PLD6 PLEKHA1 PLEKHA3 PLEKHA5 PLEKHB1 PLEKHG1 PLEKHO1 PLLP PLOD2 PLPP1 PLPP3 PLXNA1 PLXNB2 PMAIP1 PNKD PNO1 PNPLA3 PNPLA4 PNPLA6 PNPLA8 PODXL2 POLD4 POLE4 POLH POLR3C POLR3F POLR3G POLR3GL PON1 POPDC3 POT1 PPA2 PPARA PPFIBP1 PPFIBP2 PPHLN1 PPP1CB PPP1R14A PPP1R9A PPP1R9B PPP2R2B PPP2R3A PPP2R3C PPP2R5C PPP2R5E PPP3CB PPT1 PPTC7 PRADC1 PRDM16 PRDX4 PRELID1 PRELID3B PRICKLE1 PRKAB2 PRKAR1A PRKAR1B PRKCI PRKD1 PRKD2 PRKD3 PRKX PRMT2IP PRMT5 PRPF40A PRPS1 PRPSAP2 PRRC2C PRSS23 PSAT1 PSIP1 PSMD11 PSMG4 PSPH PTBP2 PTCD2 PTCD3 PTEN PTER PTGDR2 PTGER4 PTGFRN PTGR1 PTPMT1 PTPN1 PTPN21 PTPRJ PUDP PXK PYGB PYGO2 PYROXD1 PYURF QKI QRSL1 RAB11FIP4 RAB18 RAB1A RAB28 RAB29 RAB37 RAB3IP RAB7A RAB9A RABEP2 RABGAP1L RABL3 RAD1 RAD17 RAD50 RAD54L2 RADX RAI1 RALGDS RALY RANBP10 RAP2A RAPGEF1 RAPGEF6 RASA2 RASD1 RASGRP3 RAVER2 RBAK RBFOX2 RBM17 RBM24 RBM34 RBM41 RBP1 RBPJ RCC2 RCL1 RCOR1 RCOR3 RDH10 RECK RECQL REEP5 RELCH RELN REPS1 RER1 RERE RESF1 REXO1 REXO2 RFK RFLNB RFTN1 RFX5 RFX6 RGS12 RHBDF1 RHEBL1 RHOBTB1 RHOBTB3 RHOD RICTOR RIF1 RIT1 RLIG1 RMDN1 RMDN2 RMI2 RNF141 RNF144A RNF213 RNF43 RNF6 RNFT1 RNFT2 RNLS RNMT ROBO2 RP9 RPIA RPL23 RPRD1A RPS6KB1 RPTOR RRAGD RRAS2 RRS1 RSBN1 RTF1 RXRA S100A13 S100P S100PBP SAA4 SAC3D1 SACK1H SALL1 SAMTOR SANBR SAP18 SAR1B SARAF SARS1 SART1 SBF1 SCAF11 SCCPDH SCD SCO1 SCOC SCRIB SDC2 SDHB SEC23IP SEC24A SEC24D SEC62 SECISBP2 SELENBP1 SELENOF SELENOT SEMA4G SEMA6A SENP5 SENP8 SEPHS1 SEPTIN7 SEPTIN9 SERINC1 SERP1 SERPINA4 SERPINA6 SERPINA7 SERPINB9 SERPINC1 SERPIND1 SERPINE1 SERPINF1 SERPINF2 SERPINH1 SETDB1 SEZ6L2 SF3B5 SFR1 SFT2D1 SFXN3 SGPL1 SGPP1 SH3BGRL2 SH3PXD2A SH3RF1 SHANK2 SHC1 SHE SHLD1 SHMT2 SI SIDT2 SIK1 SIMC1 SIN3B SIPA1L3 SIRPA SKAP2 SKP2 SLC12A2 SLC16A10 SLC16A3 SLC16A6 SLC16A7 SLC16A9 SLC17A1 SLC19A1 SLC1A3 SLC1A4 SLC22A15 SLC22A3 SLC22A5 SLC23A2 SLC25A23 SLC25A26 SLC25A32 SLC25A40 SLC25A46 SLC25A51 SLC26A2 SLC26A3 SLC27A2 SLC29A3 SLC2A11 SLC2A4RG SLC2A6 SLC30A5 SLC33A1 SLC35A2 SLC35E1 SLC35F5 SLC36A1 SLC38A10 SLC38A3 SLC38A4 SLC39A14 SLC39A8 SLC3A2 SLC40A1 SLC43A2 SLC44A1 SLC44A3 SLC44A5 SLC45A4 SLC47A1 SLC4A4 SLC50A1 SLC51B SLC5A3 SLC67A2 SLC6A4 SLC6A6 SLC7A1 SLC7A11 SLC7A5 SLC7A6 SLC7A7 SLC9B2 SLCO1B3 SLF1 SLK SMAD1 SMAD3 SMAD5 SMAD9 SMAGP SMAP1 SMARCA1 SMARCA4 SMARCD3 SMCHD1 SMIM15 SMOC1 SMU1 SMYD2 SNAPC3 SNCA SNRNP48 SNTB1 SNX10 SNX2 SNX24 SNX27 SOAT1 SOAT2 SOCS5 SORBS1 SORL1 SOWAHA SOWAHC SOX12 SOX13 SOX4 SP3 SP5 SPAG4 SPATA2 SPATA20 SPATS2 SPCS1 SPCS3 SPICE1 SPIN1 SPINK1 SPINK4 SPIRE1 SPMIP4 SPP1 SPRED1 SPRTN SPTBN2 SPTLC1 SPTLC2 SPTLC3 SPTY2D1 SPX SQLE SRA1 SREK1IP1 SRGAP1 SRP72 SRPK2 SRPRA SRPRB SRSF10 SS18L1 SSR1 SSR3 SSTR2 ST3GAL1 ST3GAL6 STAG2 STAMBPL1 STC2 STEAP1 STEAP1B STK24 STK35 STK38 STK38L STX12 STX5 STX6 STX7 STXBP4 STXBP5 STXBP6 STYX SUCLA2 SUGP2 SULT1C2 SULT1E1 SUSD1 SUSD2 SV2A SVIL SWAP70 SWT1 SYNE2 SYNGR1 SYNJ2 SYNJ2BP SYNM TAB3 TACC1 TADA3 TAF11 TAF4 TANK TAOK2 TAPT1 TASOR TASP1 TAX1BP3 TBC1D12 TBC1D20 TBC1D4 TBC1D8B TBPL1 TBX2 TBX3 TBX4 TC2N TCAIM TCF3 TCF4 TCIM TDG TDO2 TEAD2 TESK1 TET1 TET3 TEX15 TFF1 TFF3 TFPI TFRC TGFB1 TGFBR3 THAP1 THAP9 THBS1 THG1L THOC6 THRB THYN1 TIAM2 TIMM17A TIMMDC1 TIMP2 TIMP4 TIPRL TLN1 TLN2 TM2D2 TM2D3 TM4SF5 TM7SF3 TMC7 TMCC1 TMED10 TMED3 TMEM132A TMEM135 TMEM14B TMEM169 TMEM170B TMEM182 TMEM183A TMEM205 TMEM237 TMEM243 TMEM245 TMEM254 TMEM263 TMEM38B TMEM39A TMEM45A TMEM50A TMEM50B TMEM54 TMEM70 TMEM9 TMF1 TMT1A TMTC3 TMTC4 TMX1 TMX3 TNFAIP2 TNFRSF10A TNFRSF10D TNFRSF11B TNFRSF19 TNFRSF21 TNFSF4 TNFSF9 TNPO1 TNPO2 TNRC6A TNRC6B TOLLIP TOM1L1 TOMM20 TOP6BL TP53RK TPCN2 TPD52 TPM3 TPM4 TPR TRAM1 TRAPPC13 TRAPPC2 TRAPPC6B TRHDE TRIB3 TRIM13 TRIM14 TRIM2 TRIM23 TRIM5 TRIM6 TRIM8 TRIOBP TRMT11 TRPC1 TSC22D3 TSLIG3A TSLIG3B TSPAN14 TSPAN31 TSPAN6 TSPAN7 TSPYL4 TTC17 TTC3 TTC33 TTC9C TTF1 TTL TTN TTPAL TTR TUBA1A TUBE1 TUSC2 TVP23B TXNDC15 TXNDC16 U2SURP UACA UBA2 UBASH3B UBE2G1 UBE2J1 UBE2K UBE2Q1 UBLCP1 UBR3 UBTD2 UBXN4 UCHL3 UCK1 UCK2 UCP2 UEVLD UGCG UGDH UGGT2 UGT1A6 UGT2B4 UGT8 ULK1 UNC50 UNC93A UQCRC2 URI1 USF3 USP12 USP37 USP46 USP47 USP48 USP53 USP9X USPL1 UTP15 UTP25 UVRAG VAMP3 VAMP4 VAMP5 VAMP7 VAMP8 VANGL1 VANGL2 VAPA VASH2 VAV3 VCAN VDR VEGFA VEZF1 VGLL4 VKORC1 VLDLR VMA22 VPS4B VSIR VSNL1 VTA1 VWA8 WAC WASF1 WASF3 WDR1 WDR20 WDR41 WDR45 WDR54 WDR72 WDR89 WEE1 WIPF1 WSB1 WSB2 WWP1 WWTR1 XIAP XXYLT1 YAF2 YAP1 YBX3 YEATS4 YES1 YIPF4 YIPF5 YPEL2 YPEL5 YY1AP1 ZBED1 ZBED4 ZBTB16 ZBTB20 ZBTB4 ZBTB41 ZBTB5 ZBTB8A ZC3H4 ZCCHC2 ZCCHC24 ZCCHC4 ZCCHC7 ZDHHC2 ZDHHC3 ZDHHC4 ZDHHC8 ZFAND1 ZFHX3 ZFP69B ZFP90 ZFP91 ZFX ZHX1 ZIC2 ZKSCAN7 ZMAT3 ZMYND8 ZNF106 ZNF12 ZNF160 ZNF189 ZNF195 ZNF22 ZNF227 ZNF264 ZNF266 ZNF286A ZNF30 ZNF304 ZNF322 ZNF362 ZNF420 ZNF444 ZNF468 ZNF496 ZNF512B ZNF532 ZNF551 ZNF573 ZNF585A ZNF618 ZNF621 ZNF629 ZNF682 ZNF71 ZNF721 ZNF738 ZNF792 ZNF91 ZNHIT6 ZNRF1 ZNRF2 ZRANB1 ZWILCH ZZEF1

Column: supp_M020941_jlr.M020941-3.xlsx-1_5-FOLD_Annotation-Unnamed_24
Caption: Supplemental Data
Genes (2264): A1CF A2M AASS ABAT ABCA5 ABCA7 ABCB10 ABCB7 ABCC5 ABCD3 ABCE1 ABCF2 ABCG2 ABHD10 ABHD14B ABHD2 ABHD4 ABHD5 ABI2 ABL1 ABLIM3 ABRACL ACADSB ACAP2 ACE2 ACER3 ACMSD ACOX1 ACOX2 ACSL5 ACSM2A ACSM3 ACSS2 ACTR10 ACVR1C ACYP2 ADAM23 ADAMTS9 ADCK2 ADGRA3 ADGRD1 ADGRG6 ADGRL1 ADGRL2 ADH5 ADK ADM ADNP2 AFDN AGA AGBL5 AGFG1 AGFG2 AGO2 AGO4 AGPAT3 AGPAT5 AGR2 AGT AGXT2 AHNAK AHR AHSG AIFM2 AIMP1 AK2 AK3 AKR1B10 AKR1D1 AKT1 ALB ALDH6A1 ALDH7A1 ALG9 ALKBH7 ALKBH8 AMDHD1 AMH AMIGO2 AMMECR1 AMMECR1L ANAPC16 ANG ANGPTL3 ANK3 ANKEF1 ANKLE2 ANKRD13C ANKRD36B ANKRD46 ANKRD6 ANO5 ANPEP ANXA1 ANXA3 ANXA6 ANXA9 AOPEP AP1S2 AP3S2 AP4S1 APBA1 APBA2 APH1B APOC3 APOH APOM APOO APPBP2 ARAP2 ARCN1 ARF4 ARF5 ARFGAP3 ARFGEF1 ARG1 ARGLU1 ARHGAP12 ARHGAP19 ARHGAP27 ARHGAP32 ARHGAP45 ARHGEF26 ARHGEF28 ARID1A ARL1 ARL3 ARL4D ARL5A ARL6IP5 ARL6IP6 ARL8A ARL8B ARLN ARMC8 ARMCX5 ARPC5L ARPP19 ARRDC3 ARSD ARSL ASAH2B ASAP2 ASB13 ASB3 ASB9 ASF1A ASGR1 ASH2L ASL ASMTL ASNS ASXL1 ASXL2 ATAD2 ATF1 ATF3 ATF5 ATF7IP ATG2B ATL2 ATMIN ATP10D ATP11A ATP11B ATP2B2 ATP2B4 ATP5IF1 ATP5MG ATP6AP2 ATP6V1A ATP6V1B2 ATP6V1C1 ATP8B1 ATP9A ATP9B ATXN1 ATXN3 ATXN7 AVL9 AZI2 AZIN1 B3GALNT1 B3GALT6 B3GNT5 B4GALT5 B9D1 BAG4 BAG5 BAIAP2L1 BANF1 BAZ1A BBIP1 BBS7 BBX BCAT1 BCCIP BCDIN3D BCL2L13 BCL3 BCL9 BCL9L BCR BEND7 BEX1 BEX2 BEX3 BHLHE40 BID BIN1 BIRC2 BIRC5 BLMH BLTP3B BMAL2 BMP2K BMPR2 BNIP1 BNIP2 BNIP3L BOD1 BPNT2 BPTF BRD7 BRWD1 BTG2 BTG3 BZW2 C12orf56 C12orf60 C18orf54 C19orf33 C1D C1orf115 C1orf21 C2 C2CD2 C2orf68 C2orf72 C3orf38 C3orf52 C3orf70 C4BPA C4BPB C4orf46 C8B C8orf76 CA12 CA5A CAAP1 CABLES2 CACUL1 CADM1 CALCOCO2 CALU CAMK2G CAMSAP1 CAMSAP3 CAMTA1 CAND1 CAPN15 CAPN2 CAPRIN2 CARS1 CASK CAV2 CAVIN1 CBLB CBR4 CBX2 CBX5 CC2D2A CCDC14 CCDC183 CCDC28A CCDC50 CCDC59 CCDC68 CCDC69 CCDC80 CCDC88A CCDC88C CCDC93 CCL20 CCN1 CCN2 CCNC CCNE1 CCNE2 CCNG2 CCNH CCNYL1 CCR6 CCSAP CCT5 CCT6A CD276 CD47 CD55 CD58 CD9 CDADC1 CDC123 CDC37L1 CDC42BPA CDC42SE2 CDC50A CDH1 CDIN1 CDK13 CDK19 CDK2 CDK2AP1 CDK5R1 CDK6 CDK8 CDKN2C CDKN3 CDO1 CDS1 CDX2 CEBPD CENPQ CEP170 CEP20 CEP85 CEP85L CERS2 CERS6 CERT1 CES1 CFH CGN CHAC1 CHCHD7 CHD2 CHD4 CHD8 CHEK1 CHEK2 CHERP CHFR CHML CHMP4A CHST12 CHST3 CIAO1 CIDEB CINP CIRBP CIT CITED2 CIZ1 CKB CKS1B CLCN4 CLDN1 CLDN15 CLDN23 CLDN4 CLEC2L CLIC2 CLIP2 CLN5 CLRN3 CLU CLYBL CMAS CMBL CMSS1 CMTM3 CMTM4 CMTR2 CNDP2 CNEP1R1 CNN3 CNOT6L CNOT8 COG5 COG6 COL12A1 COL27A1 COL4A5 COLGALT2 COMMD10 COMMD2 COMMD8 COPS4 COPS6 COQ2 CORO1A CORO1B COX11 COX16 CP CPA4 CPA6 CPD CPEB2 CPEB4 CPLX1 CPM CPNE2 CPOX CPSF6 CPT1A CREB3L2 CREBZF CREG1 CREM CRIM1 CRK CRLS1 CRNKL1 CROT CRTAP CRTC3 CSF3R CSGALNACT1 CSNK1A1 CSNK1D CSNK1E CSTA CT83 CTBP1 CTBP2 CTDSP2 CTDSPL CTH CTNND1 CTNS CTSB CTSC CTSE CTTN CUEDC1 CUL5 CWC15 CXCL1 CXCL16 CXCL3 CYB561A3 CYB5A CYB5B CYC1 CYFIP1 CYP2R1 CYP39A1 CYP4F3 CYTH2 DAAM1 DAB2 DACT2 DAD1 DAPK1 DBF4B DBN1 DBR1 DBT DCP2 DCTN4 DCUN1D4 DCUN1D5 DDAH1 DDI2 DDIAS DDIT3 DDX10 DDX18 DDX5 DDX52 DEFB1 DEGS1 DEK DEMA1 DENND1B DENND4A DENND4C DENND6A DEPDC1 DESI1 DESI2 DGAT2 DGKZ DHFR DHRS1 DHX40 DHX8 DIDO1 DIMT1 DIP2C DIPK1B DISP2 DIXDC1 DKK1 DKK3 DLAT DLC1 DMAC1 DMD DNAJA2 DNAJB4 DNAJB6 DNAJB9 DNAJC10 DNAJC16 DNAJC19 DNAJC21 DNAJC6 DNMT3A DNMT3B DOCK9 DOK6 DONSON DPCD DPH6 DPM3 DPY19L1 DPYD DPYSL3 DPYSL4 DR1 DRAM2 DRC8 DST DTNA DTWD1 DUSP14 DUSP16 DUSP4 DUSP8 E2F1 E2F2 E2F3 E2F7 EBAG9 ECHDC1 ECM2 ECPAS EDEM1 EDN1 EDNRB EEA1 EEF1A1 EEF1AKMT2 EFCAB8 EFEMP1 EFHC1 EFNA1 EFR3B EGFR EHMT1 EID2 EIF1 EIF2AK3 EIF2S2 EIF2S3 EIF3B EIF3F EIF3J EIF4E EIF4EBP1 EIF4EBP2 EIF4G3 EIF5A2 EIF5B ELAVL1 ELF1 ELF3 ELL2 ELP4 EMC2 EMC7 EML1 EML5 ENAH ENC1 ENPP1 ENTPD4 ENTPD7 ENY2 EOGT EPAS1 EPB41L4B EPG5 EPHA5 EPM2AIP1 EPPK1 EPRS1 EPS8L3 ERBB3 ERCC5 ERG28 ERGIC2 ERLEC1 ERLIN1 ERMP1 ERO1A ERP27 ERP44 ESRP2 ESS2 ESYT2 ETF1 ETS2 ETV1 EVA1A EVI5 EVL EXOSC6 EXT1 EYA3 F12 F2RL1 F5 FAABTP FAM111A FAM114A2 FAM135A FAM168A FAM168B FAM171A1 FAM174A FAM20A FAM229B FAM241B FAM32A FAM3C FAM53A FAM53B FAM8A1 FAN1 FARP1 FASTKD2 FAT1 FAXDC2 FBLIM1 FBLN5 FBXL12 FBXL20 FBXO11 FBXO22 FBXO33 FBXO4 FBXO45 FBXO8 FBXO9 FBXW2 FBXW7 FCGRT FCHSD2 FDXACB1 FECH FEM1B FGD3 FGD4 FGD6 FGFR1 FGFR1OP2 FGFRL1 FGG FGL1 FHIP2A FIGN FILIP1L FKBP11 FKBP14 FKBP4 FKBP7 FLRT2 FMO1 FMO5 FMR1 FNDC3B FOS FOSL2 FOXA1 FOXJ3 FOXK1 FOXK2 FOXP1 FOXP4 FOXQ1 FRS2 FUBP1 FUNDC2 FUS FUT4 FUT8 FXR2 FZD5 G3BP2 GABARAPL2 GABPA GABPB1 GABRA2 GABRB1 GABRR1 GADD45B GALC GALNT1 GALNT11 GALNT16 GALNT4 GAREM1 GART GAS2 GAS2L1 GASK1B GATA6 GATAD2A GBA3 GC GCAT GCHFR GCLC GCLM GCNT1 GCNT2 GCNT3 GDA GDAP1 GDE1 GDPD5 GFPT1 GGCX GGT7 GIN1 GINM1 GINS1 GIPC2 GIT2 GJA1 GJB1 GKAP1 GLMP GLRX GLT1D1 GLT8D1 GLTP GLUD1 GLYATL1 GMCL1 GMDS GMFB GNAQ GNG10 GNG11 GNPDA2 GNPNAT1 GNPTAB GOLGA1 GOLT1B GOPC GOSR2 GOT1 GPAM GPANK1 GPBP1 GPN3 GPNMB GPR158 GPR160 GPR161 GPR180 GPRASP2 GPRC5B GPRIN1 GPT2 GPX2 GPX8 GRAMD2B GRB10 GRK3 GRK5 GRPEL2 GRTP1 GRWD1 GSE1 GSN GSPT1 GSR GSTA1 GSTO2 GTF2H2 GTPBP2 GTSE1 GUCY2C GUF1 GULP1 H1-0 H1-2 H2AC6 H2BC12 HABP2 HACD1 HAL HAUS4 HAUS5 HAUS6 HAX1 HBS1L HCAR3 HCN3 HDAC7 HDAC9 HDDC3 HDIP1 HECA HECTD3 HEG1 HELLS HELQ HELZ HEPACAM2 HERPUD1 HES1 HES6 HEY1 HHEX HIBADH HIC2 HILPDA HINT3 HIPK2 HIVEP2 HK2 HLF HLTF HMBOX1 HMGCR HMMR HNF1B HNMT HNRNPDL HNRNPF HNRNPU HOGA1 HOXA3 HOXA7 HOXA9 HOXC10 HOXC9 HOXD1 HOXD4 HP1BP3 HPR HPS3 HPX HS3ST5 HSBP1 HSD17B14 HSD17B2 HSD17B8 HSD3B7 HSP90B1 HSPA13 HSPA4 HSPB1 HSPBAP1 HSPG2 HSPH1 HTT HYAL2 IAH1 ID1 ID2 IFIT1 IFIT5 IFNAR2 IFNGR1 IFRD1 IFRD2 IFT20 IFT43 IFT54 IFT56 IFT80 IGFBP3 IGFLR1 IGSF1 IGSF3 IGSF9 IHH IKZF5 IL18 IL1R1 IL1R2 IL1RAP IL6ST ILRUN IMMP1L IMPA1 INO80C INPP4A INPP5B INPP5E INPP5F INTS9 IP6K2 IPO11 IPO4 IPO5 IQCE IQCK IQGAP3 IRAG2 IRAK2 IRGQ IRS2 IRX3 ISCA1 ISG20 ISL2 ISOC1 ISX ITGA2 ITGB1 ITGB3BP ITGB8 ITM2B ITPR1 ITPRID2 ITPRIPL2 ITSN1 IVNS1ABP JADE1 JAG1 JDP2 JOSD1 JPT1 JUNB KALRN KANK2 KAT2B KATNAL1 KBTBD2 KCMF1 KCNE3 KCNMB3 KCNT2 KCTD15 KCTD18 KCTD5 KCTD6 KDELR3 KDM4B KDM6B KIAA0232 KIAA1549 KIAA1958 KICS2 KIF11 KIF16B KIF5B KIF5C KIFAP3 KIFBP KIFC2 KISS1R KLC1 KLF10 KLF11 KLF12 KLF2 KLF5 KLHL13 KLHL20 KLHL22 KLHL27 KLHL28 KLHL42 KLHL8 KMT2E KMT5A KNG1 KPNA3 KPNA5 KRAS KRCC1 KRT23 KXD1 L1CAM L3HYPDH LACTB2 LAGE3 LAMB1 LAMB2 LAMP1 LAMP2 LAMTOR5 LANCL1 LANCL2 LAPTM4B LARP1B LARP4 LARP6 LASP1 LCLAT1 LCOR LCT LDLRAP1 LEAP2 LEO1 LEPR LEPROTL1 LGALS2 LGALS8 LGMN LGR5 LIFR LIG4 LIMK1 LIN52 LIN7A LINS1 LIPC LIPT1 LIX1L LMBRD1 LMF1 LMNB2 LMO4 LMO7 LNPK LOX LPAR3 LPIN1 LPP LRFN5 LRP10 LRP3 LRP8 LRRC37A3 LRRC57 LRRC58 LRRC8A LRRC8B LSM1 LSM12 LSM14A LSM4 LSR LSS LTAP1 LUC7L2 LURAP1L LVRN LYPD6 LYPD6B LYPLA1 LYSMD2 LZIC LZTFL1 MACO1 MAD2L2 MAF MAFB MAGI2 MALT1 MAN1C1 MAN2A1 MAN2A2 MANEAL MAOA MAOB MAP2K4 MAP2K6 MAP3K20 MAP3K7 MAP3K8 MAP4K4 MAPK1IP1L MAPK8 MAPKAP1 MAPKAPK2 MARVELD2 MASP1 MATCAP2 MBD3 MBD4 MBD5 MBD6 MBNL1 MBNL2 MBNL3 MBTPS1 MCC MCEE MCFD2 MCL1 MCTS1 MCUR1 MDH1 MDP1 ME1 MECOM MED17 MED21 MED6 MEGF9 MELTF MET METAP2 MEX3A MEX3B MEX3D MFSD12 MFSD6 MFSD8 MGAT2 MGAT4A MGLL MGMT MGST1 MGST2 MIA2 MIA3 MIB1 MICAL2 MICAL3 MICOS10 MID1 MIEF1 MIER1 MIF4GD MIMS1 MKI67 MKLN1 MKNK2 MLXIP MMAA MMADHC MMGT1 MMP16 MNT MOAP1 MOB1B MOB3B MOB4 MORN4 MPC2 MPDZ MPHOSPH9 MPI MPV17 MRPL15 MRPL35 MRPL47 MRPL57 MRPS10 MRPS14 MRPS25 MRPS30 MRPS5 MSI2 MSL1 MSL3 MSRB3 MT1M MTAP MTARC2 MTCH1 MTCH2 MTCL1 MTCL2 MTF1 MTF2 MTFR1 MTFR1L MTHFD1L MTHFD2 MTHFD2L MTM1 MTMR12 MTRF1L MTRR MUC13 MVB12B MVP MYCBP MYCN MYDGF MYO5A MYO5B MYO6 MYOF MZF1 MZT1 NAA16 NAA50 NAAA NANOS1 NAP1L1 NAPG NASP NAT1 NAV2 NBN NCALD NCAPD2 NCEH1 NCK1 NCK2 NCOA3 NCOA7 NCOR2 NCS1 NDE1 NDUFAF1 NDUFAF4 NDUFB11 NECAP1 NECAP2 NEDD1 NEDD9 NEK2 NEK3 NELL2 NETO2 NFATC2 NFATC2IP NFE2L3 NFIA NFIC NFKBIA NFKBIZ NFYA NGLY1 NGRN NHLRC3 NHSL3 NIN NIPAL3 NIPBL NIPSNAP2 NIPSNAP3A NKAP NKIRAS1 NLN NME7 NMI NMNAT1 NMT1 NMT2 NNMT NOL3 NOSTRIN NOTCH1 NPEPL1 NPNT NQO1 NR1H3 NR1H4 NR2F1 NR2F2 NR3C1 NRBF2 NRCAM NREP NRTN NRXN3 NSD2 NSL1 NSMF NT5DC1 NT5E NTAN1 NTAQ1 NTN4 NUBP1 NUCB2 NUDCD2 NUDT16L1 NUDT21 NUDT6 NUDT9 NUP155 NUP58 NUP62CL NUTF2 NXN NXPE3 OAS1 OAT OCEL1 ODAM ODC1 OGA OGG1 OGT OLA1 ONECUT2 OPN3 ORM1 ORMDL1 OSBPL1A OSBPL2 OSBPL3 OSR1 OSTC OSTF1 OSTM1 OTUD5 OTUD6B OVGP1 OXNAD1 OXSM P3H2 P4HA1 PA2G4 PACRGL PACS2 PAH PAK1IP1 PAK5 PALM2AKAP2 PANK3 PAPOLA PAPSS2 PAQR9 PARD3 PARP12 PARP6 PARP8 PARVA PAWR PBX1 PBX3 PCBP2 PCDH7 PCDH9 PCDHB16 PCDHGA4 PCK1 PCMTD2 PCNX1 PCSK5 PCSK9 PCTP PCYOX1 PCYT1A PDCD10 PDCD2 PDCD4 PDCD6 PDE4DIP PDGFA PDGFRL PDHX PDIA4 PDK1 PDK3 PDLIM2 PDP1 PDPK1 PDSS1 PDXK PDXP PDZD8 PDZK1 PECR PEG10 PELI1 PELI3 PELO PEPD PERP PEX11A PEX11B PEX12 PEX13 PEX19 PEX2 PEX3 PFDN4 PFKM PFN2 PGAP4 PGCKA1 PGGT1B PGK1 PGM2 PGM2L1 PGM3 PGPEP1 PGRMC2 PHF10 PHF20L1 PHGDH PHKB PHLDA1 PHLDA2 PHLDB3 PIAS2 PIAS4 PIGH PIGK PIGN PIGX PIGY PIK3AP1 PIK3R3 PIP4K2A PIP4K2B PIP4K2C PIPOX PITX2 PKD2 PKDCC PKIA PKIB PKLR PKN1 PKP4 PLA2G12A PLA2G4A PLAAT3 PLAC1 PLAC8 PLAGL2 PLCE1 PLCXD2 PLD6 PLEKHA1 PLEKHA3 PLEKHA5 PLEKHB1 PLEKHG1 PLEKHO1 PLLP PLOD2 PLPP1 PLPP3 PLPP5 PLRG1 PLSCR4 PLXNA1 PLXNB2 PLXNC1 PMAIP1 PNISR PNKD PNO1 PNPLA3 PNPLA4 PNPLA6 PNPLA8 PODXL2 POLD4 POLE4 POLH POLR1H POLR2J2 POLR3C POLR3E POLR3F POLR3G POLR3GL PON1 POP1 POPDC3 POT1 PPA2 PPARA PPFIBP1 PPFIBP2 PPHLN1 PPP1CB PPP1R14A PPP1R18 PPP1R9A PPP1R9B PPP2R1B PPP2R2B PPP2R3A PPP2R3C PPP2R5C PPP2R5E PPP3CB PPT1 PPTC7 PRADC1 PRDM16 PRDX4 PRELID1 PRELID3B PRICKLE1 PRKAB2 PRKAR1A PRKCI PRKD1 PRKD2 PRKD3 PRKX PRMT2 PRMT2IP PRMT5 PRPF40A PRPS1 PRPSAP2 PRRC2B PRRC2C PRSS23 PSAT1 PSIP1 PSMC2 PSMD11 PSMG4 PSPH PTBP2 PTCD2 PTCD3 PTEN PTER PTGDR2 PTGER4 PTGFRN PTGR1 PTPMT1 PTPN1 PTPN21 PTPRJ PUDP PUS10 PXK PXMP2 PYGB PYGO2 PYROXD1 QKI QRSL1 RAB11FIP4 RAB18 RAB1A RAB27B RAB28 RAB29 RAB37 RAB3IP RAB7A RAB9A RABGAP1L RABL3 RAD1 RAD17 RAD50 RAD54L2 RADX RAI1 RALGAPA2 RALGDS RALY RANBP10 RAP1GAP2 RAP1GDS1 RAP2A RAPGEF1 RAPGEF6 RASA2 RASD1 RASGRP3 RASSF8 RAVER2 RBAK RBBP4 RBFOX2 RBM17 RBM18 RBM24 RBM34 RBM38 RBM41 RBM8A RBP1 RBPJ RCC2 RCL1 RCOR1 RCOR3 RDH10 RECK RECQL REEP5 RELCH RELL1 RELN REPS1 RER1 RERE RESF1 REXO1 REXO2 RFK RFLNB RFTN1 RFX5 RFX6 RGS12 RGS5 RHBDF1 RHEBL1 RHOBTB1 RHOBTB3 RHOD RICTOR RIF1 RIT1 RLIG1 RMDN1 RMDN2 RMI2 RNASE4 RNF103 RNF141 RNF144A RNF213 RNF43 RNF6 RNFT1 RNFT2 RNLS RNMT ROBO2 RP9 RPIA RPL23 RPL35A RPRD1A RPS15A RPS6KB1 RRAGD RRAS2 RRS1 RSBN1 RTF1 RWDD2B RXRA RXYLT1 S100A10 S100A13 S100P S100PBP SAA4 SAC3D1 SACK1H SALL1 SAMD4A SAMTOR SANBR SAP18 SAP30L SAR1B SARAF SART1 SBF1 SBNO1 SCAF11 SCAND1 SCCPDH SCD SCO1 SCOC SCRIB SDC2 SDHB SEC22B SEC23IP SEC24A SEC24D SEC62 SEC63 SECISBP2 SEH1L SELENBP1 SELENOT SEMA4G SEMA6A SENP5 SENP8 SEPHS1 SERINC1 SERP1 SERP2 SERPINA3 SERPINA4 SERPINA6 SERPINA7 SERPINB9 SERPINC1 SERPIND1 SERPINE1 SERPINF1 SERPINF2 SERPINH1 SESTD1 SETDB1 SF3B5 SFR1 SFT2D1 SFXN3 SGO1 SGPL1 SGPP1 SH2B3 SH3BGRL2 SH3PXD2A SH3RF1 SH3RF2 SHANK2 SHC1 SHE SHLD1 SHMT2 SI SIDT2 SIK1 SIMC1 SIN3B SIPA1L1 SIPA1L3 SIRPA SKAP2 SKI SKP2 SLC12A2 SLC16A10 SLC16A3 SLC16A6 SLC16A7 SLC16A9 SLC17A1 SLC19A1 SLC1A3 SLC1A4 SLC22A15 SLC22A3 SLC22A5 SLC23A2 SLC25A16 SLC25A23 SLC25A26 SLC25A32 SLC25A40 SLC25A46 SLC25A51 SLC26A2 SLC26A3 SLC27A2 SLC29A2 SLC29A3 SLC2A11 SLC2A4RG SLC2A6 SLC30A5 SLC33A1 SLC35A2 SLC35D1 SLC35E1 SLC35F5 SLC36A1 SLC38A10 SLC38A12 SLC38A3 SLC38A4 SLC39A14 SLC39A8 SLC40A1 SLC43A2 SLC44A1 SLC44A3 SLC44A5 SLC45A4 SLC47A1 SLC4A4 SLC50A1 SLC5A3 SLC60A2 SLC67A2 SLC6A14 SLC6A4 SLC6A6 SLC7A1 SLC7A11 SLC7A5 SLC7A6 SLC7A7 SLC9B2 SLF1 SLK SMAD1 SMAD3 SMAD5 SMAD9 SMAP1 SMARCA1 SMARCA4 SMARCD3 SMCHD1 SMIM15 SMIM7 SMOC1 SMU1 SMYD2 SNAP29 SNAPC3 SNCA SNORC SNRNP48 SNTB1 SNX10 SNX2 SNX24 SNX27 SNX5 SOAT1 SOAT2 SOCS5 SOCS7 SOD2 SORBS1 SORD SORL1 SOWAHA SOWAHC SOX12 SOX13 SOX4 SP3 SP5 SPAG16 SPAG4 SPATA2 SPATA20 SPATS2 SPCS1 SPCS3 SPICE1 SPIN1 SPINK1 SPINK4 SPIRE1 SPMIP4 SPP1 SPRED1 SPRTN SPTBN2 SPTLC1 SPTLC2 SPTLC3 SPTY2D1 SPX SQLE SRA1 SREK1IP1 SRGAP1 SRP72 SRPK2 SRPRA SRPRB SRSF10 SS18L1 SSR1 SSR3 SSTR2 ST3GAL1 ST3GAL6 STAG2 STAMBPL1 STC2 STEAP1 STK24 STK35 STK38 STK38L STMN3 STMP1 STRBP STX12 STX5 STX6 STX7 STXBP4 STXBP5 STXBP6 STYX SUB1 SUCLA2 SUGP2 SULT1C2 SULT1E1 SUSD1 SUSD2 SV2A SVIL SVIP SWAP70 SWT1 SYNCRIP SYNE2 SYNGR1 SYNJ2 SYNJ2BP SYNM TAB3 TACC1 TADA3 TAF11 TAF4 TANK TAOK2 TAPT1 TASOR TASOR2 TASP1 TAX1BP3 TBC1D12 TBC1D20 TBC1D4 TBC1D8B TBL1XR1 TBPL1 TBX2 TBX3 TBX4 TC2N TCAIM TCEA1 TCF3 TCF4 TCIM TDG TDO2 TEAD2 TESC TESK1 TET1 TET3 TEX10 TEX15 TFF1 TFF3 TFPI TFRC TGFB1 TGFB2 TGFBR3 TGIF1 THAP1 THAP9 THBS1 THG1L THOC6 THRB THYN1 TIA1 TIAM2 TIMM17A TIMMDC1 TIMP2 TIMP4 TIPRL TLCD4 TLN1 TLN2 TM2D2 TM2D3 TM4SF4 TM4SF5 TM7SF3 TM9SF3 TMC7 TMCC1 TMED10 TMED3 TMED7 TMEFF1 TMEM132A TMEM135 TMEM14B TMEM167A TMEM169 TMEM170A TMEM170B TMEM182 TMEM200B TMEM201 TMEM237 TMEM243 TMEM245 TMEM250 TMEM254 TMEM263 TMEM33 TMEM38B TMEM39A TMEM41B TMEM45A TMEM50A TMEM50B TMEM54 TMEM70 TMEM9 TMF1 TMT1A TMTC3 TMTC4 TMX1 TMX3 TNFAIP2 TNFRSF10A TNFRSF10D TNFRSF11B TNFRSF19 TNFRSF21 TNFSF4 TNFSF9 TNPO1 TNPO2 TNRC6A TNRC6B TOLLIP TOM1L1 TOMM20 TOP6BL TP53RK TPCN2 TPD52 TPM1 TPM3 TPM4 TPR TRAM1 TRAPPC13 TRAPPC6B TRHDE TRIB3 TRIM13 TRIM14 TRIM2 TRIM23 TRIM5 TRIM8 TRIOBP TRIQK TRMT11 TRPC1 TSC22D1 TSC22D3 TSLIG3A TSLIG3B TSPAN14 TSPAN31 TSPAN6 TSPAN7 TSPYL4 TTC17 TTC3 TTC33 TTC39C TTC9C TTF1 TTF2 TTL TTN TTPAL TTR TUBA1A TUBE1 TUG1 TUSC2 TVP23B TXNDC15 TXNDC16 TXNIP U2SURP UACA UBA2 UBAP2L UBASH3B UBE2G1 UBE2I UBE2J1 UBE2K UBE2L3 UBE2Q1 UBE2W UBLCP1 UBR3 UBTD2 UBXN4 UBXN8 UCHL3 UCK1 UCK2 UCP2 UEVLD UGCG UGDH UGGT2 UGT2B4 UGT8 UHRF1 ULK1 UNC119B UNC50 UNC93A UNKL UQCRC2 URI1 USF3 USH1C USP12 USP15 USP36 USP37 USP46 USP47 USP48 USP53 USP9X USPL1 UTP15 UTP25 UVRAG VAMP3 VAMP4 VAMP5 VAMP7 VAMP8 VANGL1 VANGL2 VAPA VASH2 VAV3 VCAN VCPKMT VDAC3 VDR VEGFA VEZF1 VGLL4 VKORC1 VKORC1L1 VLDLR VMA22 VPS4B VPS53 VPS54 VSIR VSNL1 VTA1 VWA8 WAC WASF1 WASF3 WDR1 WDR20 WDR4 WDR41 WDR45 WDR54 WDR5B WDR72 WDR89 WEE1 WIPF1 WSB1 WSB2 WWP1 WWTR1 XBP1 XIAP XTBD1 XXYLT1 YAF2 YAP1 YBX3 YEATS4 YES1 YIPF4 YIPF5 YIPF6 YPEL2 YPEL5 YTHDF3 YY1 YY1AP1 ZBED1 ZBED4 ZBTB16 ZBTB20 ZBTB4 ZBTB41 ZBTB5 ZBTB7A ZC3H4 ZCCHC2 ZCCHC24 ZCCHC4 ZCCHC7 ZDHHC2 ZDHHC3 ZDHHC4 ZDHHC8 ZFAND1 ZFHX3 ZFP69B ZFP90 ZFP91 ZFPM1 ZFX ZG16 ZHX1 ZIC2 ZKSCAN7 ZMAT3 ZMYND8 ZNF106 ZNF12 ZNF124 ZNF160 ZNF189 ZNF195 ZNF22 ZNF227 ZNF264 ZNF266 ZNF286A ZNF30 ZNF304 ZNF322 ZNF362 ZNF420 ZNF444 ZNF451 ZNF468 ZNF496 ZNF512B ZNF532 ZNF551 ZNF573 ZNF585A ZNF618 ZNF621 ZNF623 ZNF629 ZNF678 ZNF682 ZNF703 ZNF71 ZNF721 ZNF738 ZNF74 ZNF792 ZNF827 ZNF84 ZNF91 ZNHIT6 ZNRF1 ZNRF2 ZRANB1 ZWILCH ZZEF1
